Paper: PMC13668645
Source: Rummagene, which extracts columns of genes from supplementary tables. Genes are given as human symbols even where the study used another organism, and not in the table's order.

Column: 41586_2026_11091_MOESM1_ESM.pdf-31-Atom
Genes (8): C9, C3, C5, C4A, C7, C6, C2, C12orf57

Column: 41586_2026_11091_MOESM1_ESM.pdf-31-Atom_2
Genes (6): C5, SUPT20H, C7, C6, PLAC8, C12orf57

Column: 41586_2026_11091_MOESM1_ESM.pdf-39-Atom_3
Genes (6): C12orf57, C5, C4A, C7, SUPT20H, C3

Column: 41586_2026_11091_MOESM1_ESM.pdf-46-Unnamed_1
Genes (6): C5, BBS9, C6, C9, C4A, PLAC8

Column: 41586_2026_11091_MOESM1_ESM.pdf-47-Atom_1
Genes (8): C9, SUPT20H, C7, C6, PLAC8, C3, BBS9, C12orf57

Column: 41586_2026_11091_MOESM1_ESM.pdf-55-Unnamed_1
Genes (7): C4A, C5, C2, C3, C12orf57, C6, C7

Column: 41586_2026_11091_MOESM1_ESM.pdf-58-Atom_2
Genes (12): POLR3H, C2, SUPT20H, C9, C12orf57, C6, C3, C7, C4A, NUCLEOLIN, C5, TBL1XR1

Column: 41586_2026_11091_MOESM1_ESM.pdf-58-Atom_3
Genes (14): SUPT20H, PLAC8, TBL1XR1, C2, BBS9, C5, C9, C12orf57, C4A, NUCLEOLIN, C3, C6, POLR3H, C7

Column: 41586_2026_11091_MOESM1_ESM.pdf-69-Atom
Genes (12): C12orf57, C9, TBL1XR1, SUPT20H, C2, C5, BBS9, PLAC8, C3, C4A, C6, C7

Column: 41586_2026_11091_MOESM1_ESM.pdf-72-Unnamed_0
Genes (5): C5, C12orf57, C4A, C9, C7

Column: 41586_2026_11091_MOESM1_ESM.pdf-74-Atom_1
Genes (12): C6, C9, TBL1XR1, BBS9, PLAC8, SUPT20H, C3, C4A, C2, POLR3F, POLR3H, C12orf57

Column: 41586_2026_11091_MOESM1_ESM.pdf-74-Atom_2
Genes (16): C5, PLAC8, TBL1XR1, C4A, SUPT20H, C12orf57, POLR3F, POLR3H, C6, BBS9, C2, MIEN1, C7, C9, C3, NUCLEOLIN
